Paper: PMC9727402
Gene lists read by software from the paper's tables and supplementary files (Rummagene). Names were converted to human gene symbols, whatever the organism studied; row order is not kept.

Column: Table_2.xlsx-vars-GeneSymbol
Caption: β2-microglobulin (B2M) mutations and there was no difference among different EGFR mutant subtypes ( **Supplementary Table 4**)  Click here for additional data file
Genes (849): H1-3, MAGI2, DYSF, FXR1, WWOX, NRAS, TYRP1, RAD21, BMPR1A, TET2, ERCC1, ABL2, SGCZ, SLIT1, SLX4, IFNGR1, EME2, CD74, MAX, AKT1, LRP5, HRAS, FGFR2, ATP12A, CEBPA, TMEM132D, H3C7, TAF1, CLDN18, MYH9, GSK3B, RUNX1T1, ELN, ALK, PLCB1, PBRM1, KAT6B, PAX3, PMS2, ATP1A1, PRKDC, APOBEC3B, H3-5, NFKBIA, H1-4, CDC73, TLL2, PRKAA1, TRERF1, TLR4, EXT2, CDKN2A, ERBB2, APEX1, E2F3, G3BP1, NCOA2, PREX2, GNA11, C1S, ROCK1, PTPRK, BRAF, COL2A1, OGDH, IKZF3, FRMPD4, HNRNPDL, PRKCI, NR1I2, FAT1, LRP1B, NTM, LRRC7, TGFBR1, ASXL1, PAK1, PDILT, ERRFI1, CARD11, MITF, BRSK1, FOXO1, RFC1, PPP1R17, CYBA, NFE2L2, CTCF, NUMA1, CBL, CDKN1B, FGFR3, WIPF1, HOXB13, NR2F2, TBL1XR1, ARHGAP26, CUX1, PHF6, RAC1, TRIM58, HCLS1, EIF1AX, NOTCH3, SPTA1, CBFB, CSMD3, POU2AF1, PRKN, SOS1, MTRR, IL6, DNMT3A, LPP, H2BC17, SMO, HDAC4, SLC22A2, KMT2C, TNFAIP3, MSH2, CNTN1, MLH3, PSG2, MUTYH, BRCA2, INPPL1, KDM3B, CCNE1, BPTF, VIM, RAD51, GABRA6, MEN1, ZFPM2, JUN, ANGPT1, FAT3, DLC1, NUP210, CHD9, CNTN5, DICER1, ROBO2, FCRL4, TSC1, UMPS, CTNNA2, SETDB1, EGFR, ATP2B3, ERBB4, EPHB2, IMPG1, AKT2, CD274, ASXL2, WRN, DDX5, HECW1, CDH11, EPHA4, MAML2, IFNG, SETD2, MYOD1, H3-3A, BCAS1, IGLL5, IL1RAPL1, PPM1D, MET, INPP4B, PIK3CB, RAD51B, SUCLG2, BRD2, ATM, RPS6KB1, MYH14, CDK8, H2AC16, PRX, ATIC, TENT5C, ITK, CD33, DOT1L, H2AC11, PLCG2, OR11G2, KDM6A, CDH23, CDK13, GFRAL, SYK, KCNQ2, PAX5, MSN, DHX9, CLP1, ANKRD11, SUZ12, HCN1, SDHD, CBLB, FAT4, MYCL, FN1, ARID5B, CASP1, GLI3, RHOA, DDR1, STAG2, GNG2, RPGR, CSF1, NUP98, BMPR2, MTOR, TSHZ2, MCM3, KRAS, HMCN1, P2RY8, MYO3A, STAT1, PSMB1, PIK3C2A, LEF1, TUSC3, NTRK2, FGF4, ADGRL2, HOXA3, WNK1, TRRAP, SOCS1, PARP1, RAD52, B2M, CDH1, HSP90AA1, CXCR4, RAC2, ELMO1, RBM10, ZBTB16, IL6ST, SRC, PDE4DIP, NRXN1, SVEP1, EIF4G3, RAF1, TFE3, FBXW7, PLCG1, LCP1, FAP, BRD4, IKZF2, KRTAP5-5, XRCC2, FANCM, USH2A, NTHL1, AXIN1, TOP2A, PAK3, SEMA6A, HSPH1, RNF43, GATA3, H3C3, MAPK1, TCF7L2, COPS2, IFITM3, PTPRU, PRAM1, BCL11A, ANKRD30A, ASMTL, AXIN2, ABCC2, TCL1A, BTK, LRTM3, PTPRF, HDAC1, WWP2, PIK3R2, NKX2-1, TP73, CIITA, LZTS1, PPP2R1A, MSH3, POLQ, C8orf34, KLK1, PIK3C2B, SLCO1B3, SDHAF2, DIS3L2, AURKB, MYC, MSH4, FCGR3A, SUCLG1, STK11, TAF1L, BCL11B, ACVRL1, PSMB5, MNX1, RUNX1, FCGR2B, BCL2A1, ARID2, ROS1, IRS2, LYN, KMT2A, KLF4, KNSTRN, GAB2, PIK3C2G, NCF4, ABCG2, MST1R, TJP1, IGF2R, MAP2K2, H3C8, PTEN, FOXP1, NUTM1, SDHC, PTPRD, GUSB, NKX3-1, UGT1A1, FH, PIK3R1, YY1AP1, PASK, SMARCB1, ZNF217, MN1, EPPK1, PTCH1, COL5A2, PTPN11, FCGR2A, TENM3, RINT1, ZIC3, ELF3, RYR2, CHFR, PIK3CA, DDX3X, FOXA2, MLLT6, ERCC2, RGS3, FUBP1, ATRX, AXL, SOX2, FNDC4, TP53, BCL2L1, MDM4, BAZ2B, XRCC3, RAD51C, NOS3, IL10, ACVR1B, IKZF1, MEF2B, PC, JAK1, ANKRD27, ACTG1, CNOT4, PGR, CHD6, EPC1, AFF3, NOTCH1, KDM5C, BCL10, CDK12, PCSK6, TRPC5, BCL9, PDGFB, FAT2, TBX3, CCND3, ZFP36L2, FUS, RASA1, CRLF2, ERBB3, CNTNAP5, RSPO3, XRCC1, TPR, ETS1, ABRAXAS1, CYLD, MAP2K4, SYNE1, EPHB4, MSR1, NCK1, KIF5B, MKI67, CCNB3, TGFBR2, MAP3K1, FGF6, FOXL2, FANCA, BRCA1, EPHB1, BRIP1, GMPS, BCLAF1, ADCY1, LRP4, MCL1, NBN, ADAMTS5, GRIN2A, EPCAM, IGF1R, ERG, KAT6A, MGA, FGFR4, PAX7, NCSTN, RNASEL, BCOR, THBS2, ARHGAP29, PDGFRA, NFATC4, REL, H3C2, SEMA3E, PALB2, WWP1, PLXNA1, CIC, SULT1A1, SCUBE2, HSPA8, PCK1, GKN2, EMSY, HOXD13, KALRN, SF3B1, PABPC3, HNF1A, CASQ2, BCL3, PTPRB, FANCG, CHEK1, ARAP3, HOXD11, FASLG, PTGS1, CHD1L, RBL1, PER1, BCL2, CYP2A13, NOTCH4, SMAD4, STAT3, KIT, SLC1A2, FLT4, COL5A1, RANBP2, EZH2, UBR5, CDKN1A, TAL1, SRGAP1, MED12, POLD1, SF1, POM121L12, PIK3CG, SMAD2, GRM3, WT1, SPEN, EPHA3, HSD3B1, GSTM5, EPOR, TAF15, TXNIP, ARID1A, CCT6B, FLG, ZFHX3, SOX17, ABCB1, FANCD2, FLNC, U2AF1, SI, SERPINB4, FGF23, KDM2B, XPO1, SLC16A1, FLT1, AMOT, DHX35, NPM1, FMN2, HLF, PKD1L2, CD22, BRINP3, AGO3, SMARCA4, FGF10, CUL3, PPP6C, SNTG1, AFF1, TBX22, BBS9, CDKN2B, COL26A1, MEF2C, MSH6, KEAP1, ABL1, MRE11, FLCN, USP8, MYCN, CSMD1, KDR, SDHA, OMD, EPAS1, DIAPH1, PRRX1, NCOR1, SMAD3, H2BC12, CREBBP, HDAC9, CCND2, RUNX2, EPHB6, CTNNB1, G3BP2, FANCC, ITGB3, GLI1, ERCC5, NFE2L3, CHEK2, H2AC17, WSCD2, FLI1, INHBA, FAS, ELOC, MTHFR, IL7R, FMR1, SDHB, APC, CDK6, JAK2, RARA, CYP2C8, KLHL6, TLX3, CCNA1, ADGRA2, DRGX, H4C9, OPCML, POT1, GLI2, BCR, MS4A1, OR4A15, NF2, ARAF, ASPM, INPP5D, CDKN2C, ARID1B, SLC34A2, RB1, RICTOR, H1-2, NTRK1, CHD4, OR5L2, SMARCE1, SETBP1, PDK1, CDK4, PRKAR1A, MAF, VHL, ZNF521, MDM2, MNDA, VEGFA, CYP2D6, CYP2C19, SOX10, BLM, RAB35, RAD51D, DUSP22, CNTNAP1, BARD1, AURKA, MECOM, DCC, FLT3, CSNK1A1, PTPRT, COL5A3, JAK3, CHI3L1, PCLO, ESR1, MLH1, RAD50, EPHA7, NF1, CDA, DPYD, TNN, CYP1B1, TYMS, SIN3A, EBF1, FGF14, H2BC5, FYN, CCT5, NDUFA13, DAXX, IKBKE, DDR2, EPHA1, WNT5A, ATR, CSF1R, HOXA9, RSPO2, IRF2, MIB1, NTRK3, ZMAT3, CCND1, SMC1B, TOP1, CYP3A5, GPX1, AFF2, CYP3A4, ZNF814, TMEM127, PRF1, CTNNA1, CRNKL1, TSC2, BAP1, MMP2, GNA12, IDH2, POTEG, NRP2, FAM135B, SRSF2, PDGFRB, C1QA, POLE, OR6F1, NOTCH2, ELF1, BUB1, KEL, ARHGAP35, KLB, ERCC3, LRP2, TCF4, LRP6, FANCE, MPL, TYR, ADAM29, TLE1, P4HB, FAM131B, GLB1L3, NSD1, GALNT12, CAMTA1, MYH11, SMC1A, RET, DNAH6, FGF3, CRTC1, SPRR3, PTCH2, TP63, CPS1, CYP19A1, HSP90AB1, OR2T4, GATA2, PAG1, LAMA2, WDTC1, AKAP9, BRD3, UPF3B, PMS1, ELAC2, MAML3, SUFU, PRKCB, EPS15, CSF3R, PRDM1, CBR3, BNC2, BIRC3, DOCK2, NOD1, EGR3, ING1, NUP107, HGF, ZNF384, CD5L, XPC, SOD2, PDCD1LG2, TRIO, MAPK3, EXT1, TTL, RPTOR, HSPD1, EEF1A1, RHEB, GNAQ, RYR1, H2BC11, MRTFA, ABCA13, MYD88, FOXO3, EP300, SPSB4, ACTG2, ASTN1, CRKL, SH3PXD2A, OR4C6, FOXQ1, AMER1, ERCC4, SEMA3A, ATP11B, ETV6, SLIT2, TSHZ3, ZFP36L1, SOX9, TMPRSS2, FGFR1, TUBB3, EPHA5, GIGYF1, ANKRD30B, CASP8, LSMEM1, FOXA1, FCGR1A, MAP2K1, CTLA4, EPHA2, CDH18, ANK3, SERPINB3, PABPC1, MYH10, GNAS, EZR, AKT3, IDH1, RELN, ACIN1, AR, TSHR, L3MBTL1, NAV3, RECQL, VDAC2, BCORL1, IGF2, ROBO3, MLLT3, C3orf70, TCF12, PLAC8, TUBA3C, SLC22A16, HEY1, CACNA1E, ABCC11, SERPINA7, KDM5A, ZNF804B, RECQL4, NCAM2, CADM2

Column: Table_2.xlsx-vars_fs-GeneSymbol; DataSheet_2.xlsx-gene_level_frameshift-Gene_Symbol
Caption: β2-microglobulin (B2M) mutations and there was no difference among different EGFR mutant subtypes ( **Supplementary Table 4**)  Click here for additional data file
Genes (860): NTRK1, EPHA5, TNFAIP3, KDM2B, MTHFR, SERPINB4, H2BC12, IGLL5, PRDM1, CCNE1, TUBB3, RAC1, PGR, NCOA2, AKAP9, OR5L2, SEMA6A, RAD51B, CIC, FGF23, RYR1, MAPK1, CNTN1, H3-3A, INPP5D, MYCL, MLLT6, MGA, EPHA7, MAP2K1, TTL, IRS2, ARAF, WWOX, LEF1, ARID1B, NAV3, EXT1, ERBB4, RINT1, FOXO3, C8orf34, TRPC5, KDM5A, BPTF, PTGS1, CSF3R, FNDC4, PCSK6, GSK3B, SF1, TGFBR1, TYRP1, NKX3-1, MNDA, CCT6B, CLDN18, COL2A1, TGFBR2, ERCC3, CYP2D6, MAML3, MYCN, GNG2, NUP210, FCGR2B, AKT1, GKN2, RAD51C, MYC, ERBB3, FCRL4, ESR1, BRD4, SOX10, DAXX, BCOR, ITK, SRGAP1, FMN2, GMPS, ERCC5, KEL, CBFB, TBX3, CDA, TJP1, KDM5C, VEGFA, BCL3, CDK8, ARID2, MUTYH, NOTCH4, PRKAR1A, KDM3B, ADAM29, PIK3C2B, CASP8, GNAS, KAT6B, FMR1, PSMB1, H1-4, SMARCA4, ATP2B3, PRKCB, MCL1, GSTM5, COPS2, FGF10, IGF2R, ASMTL, CCT5, BRD2, ANKRD30B, HGF, SRSF2, POTEG, BRIP1, ZMAT3, EMSY, VDAC2, TCF7L2, TMPRSS2, CHD4, ADGRA2, STK11, AXIN2, AR, CD274, HMCN1, IFNG, TBX22, IL10, EPAS1, NOTCH3, LRP4, AKT2, PTPRF, P4HB, C3orf70, DNAH6, PMS2, CHI3L1, JAK1, RARA, HLF, SMAD4, PDK1, EPOR, SH3PXD2A, ROCK1, WNT5A, SPEN, FANCE, HEY1, PLXNA1, H2AC17, RPGR, LRP2, IFITM3, FZD1, CBLB, NRP2, RHOA, SUCLG1, MRTFA, BAP1, CSF1R, PDILT, CSMD1, RECQL, NUMA1, HSP90AB1, DRGX, SPSB4, IDH1, RPS6KB1, FOXP1, TAF15, CD5L, FANCG, SLX4, GATA2, FGFR4, XPC, TUBA3C, YY1AP1, JAK3, MAGOH, AFF3, NCOR1, PPM1D, SF3B1, CDK4, CRKL, CADM2, PIK3R1, FUS, ROBO2, C1S, CYP3A4, IMPG1, LRP6, HOXA9, BTK, PHF6, MECOM, DIAPH1, ING1, FYN, RGS3, H2AC11, SOX9, FAT2, KDM6A, PREX2, CYP2C8, DOT1L, MAML2, ALK, NTRK3, TXNIP, ELF1, ADGRL2, WSCD2, EPS15, H3C8, LRP5, ELF3, PPP6C, COL5A3, TSC1, GIGYF1, HDAC4, BLM, SCUBE2, PTPRK, ZFHX3, IKZF3, FCGR2A, RSPO3, DHX35, CRTC1, NCK1, MLH3, KRAS, BMPR2, WNK1, EEF1A1, KLB, SEMA3A, PTPN11, EPHB1, DNMT3A, SLC1A2, MPL, RAD51D, PASK, NOS3, CXCR4, ATM, ATR, STAT3, ANKRD30A, RHEB, MYH11, H1-2, WIPF1, EZH2, FGF14, ZBTB16, ZFP36L2, CSNK1A1, LPP, FOXA1, EPHA1, ZIC3, GAB2, MSH3, FGF4, MYH10, EPCAM, IKZF1, ABL1, MS4A1, PARP1, SMARCB1, NUP107, KMT2A, PRX, FH, NF2, SUZ12, PER1, FAT1, POLQ, ATP12A, HCN1, FOXA2, DIS3L2, UGT1A1, RANBP2, MYH14, CDKN2B, AGO3, FLT4, CASQ2, NRAS, PTEN, SGCZ, DYSF, ADAMTS5, MTRR, ATIC, FOXQ1, RAB35, AMOT, PBRM1, CHEK1, KMT2C, NTHL1, SMAD3, CYP3A5, ACVRL1, MEF2C, SI, CHD1L, TMEM127, CDH18, LAMA2, HOXD13, COL26A1, TCL1A, GNA11, FLG, PPP2R1A, NRXN1, FAM131B, ANKRD11, CARD11, ARID5B, WDTC1, MAF, GLI2, SNTG1, PAK1, BAZ2B, PLCB1, MMP2, CDK6, ARAP3, NUP98, RELN, BCLAF1, NOD1, CYP19A1, TP53, COL5A2, FGFR1, TSHR, RSPO2, EXT2, KNSTRN, SMO, KALRN, BCL9, H1-3, WWP1, GUSB, NF1, CYBA, NTRK2, DUSP22, GALNT12, PSG2, TYR, BRCA2, PRF1, BCR, B2M, GLI1, CCND3, KLK1, SLC34A2, CRLF2, NOTCH2, SPTA1, ERCC2, KIT, OR4A15, HOXA3, ERRFI1, NR2F2, PDGFRB, DDR1, TUSC3, LZTS1, NR1I2, MSH6, ACTG2, FANCM, XRCC3, CDH1, NCSTN, GNA12, MLLT3, THBS2, CCNA1, PAX5, EGFR, DOCK2, H4C9, CNTNAP5, BNC2, TAL1, HNF1A, HECW1, CHFR, ROBO3, XBP1, ZNF384, FOXO1, ZFP36L1, LRRC7, CYP2C19, PRKN, PABPC1, CBL, RBL1, IL6ST, AMER1, ZFPM2, ARID1A, SYK, G3BP2, SMAD2, RBM10, ERG, UMPS, RNASEL, ASXL2, SOS1, XRCC1, NTM, CDK12, ANGPT1, FLT3, ACIN1, ANKRD27, PIK3C2A, MAP3K1, ATP1A1, ABL2, CUX1, CCNB3, ATRX, TYMS, LRP1B, PRKAA1, NDUFA13, JAK2, APC, HNRNPDL, NKX2-1, FRMPD4, RAC2, EPC1, TCF12, PTCH2, RAF1, ZNF217, DDX3X, BIRC3, H3C3, NLRC3, FXR1, ITGB3, EGR3, RASA1, HDAC1, TP63, MAPK3, BARD1, EPPK1, CDKN2A, TRIO, MSR1, ELN, SLIT2, ATP11B, ZNF804B, BCL10, GLI3, CACNA1E, WT1, MRE11, BCL11A, HSD3B1, UBR5, ABCC11, RECQL4, ROS1, CHD6, AURKA, CDH11, CUL3, XPO1, RET, CYP1B1, NFKBIA, IFNGR1, SDHB, TSHZ2, PLAC8, TCF4, TPR, FLCN, DICER1, SLC22A2, IDH2, IL6, RICTOR, PKD1L2, HSPA8, BRSK1, PLCG1, EPHA3, PCK1, CDK13, DLC1, U2AF1, XRCC2, SULT1A1, DDX5, INPP4B, C1QA, EPHB6, NFE2L2, CTCF, FANCA, CHEK2, IL1RAPL1, REL, FGFR2, STAG2, PABPC3, MIB1, BRINP3, BUB1, SUFU, PTPRD, POLE, ACTG1, KAT6A, MITF, PAK3, FAS, PCLO, PIK3C2G, IGF1R, PAX3, PRKDC, CD22, AKT3, EME2, ELMO1, PTPRB, CLP1, PPP1R17, STAT1, NSD1, USP8, SOX2, JUN, MSH4, RAD52, WRN, KDR, FAT3, TRRAP, ERBB2, SERPINA7, NCAM2, BCL2, GPX1, CCND2, CASP1, MEN1, EZR, PDGFB, TSC2, KLHL6, COL5A1, TNN, L3MBTL1, SRC, TLR4, CBR3, PSMB5, OR6F1, ETS1, ADCY1, AFF2, POU2AF1, ABCA13, CCND1, SMARCE1, MAP2K4, GLB1L3, ARHGAP26, SLC16A1, APEX1, MST1R, GNAQ, FANCD2, LSMEM1, TOP2A, PC, EPHA2, TENT5C, GRM3, TRIM58, PTPRU, BCL2L1, CTNNA1, SDHAF2, H2BC11, MET, TLX3, ASPM, HRAS, DPYD, BCORL1, TFE3, GABRA6, BRD3, RAD51, SOX17, MDM4, FUBP1, NUTM1, TRERF1, OR2T4, ERCC4, TMEM132D, H3-5, ERCC1, OR4C6, SETDB1, IGF2, FLI1, NOTCH1, CDKN1A, RAD21, EIF1AX, LYN, SDHA, NPM1, NCF4, EIF4G3, CTNNB1, POLD1, PMS1, SDHD, VIM, ELAC2, ETV6, SERPINB3, ASTN1, SYNE1, OR11G2, MCM3, BBS9, MNX1, KIF5B, SDHC, MED12, CSMD3, HOXB13, INPPL1, MN1, SOCS1, ZNF521, DDR2, PTPRT, CDKN2C, CNTNAP1, CEBPA, FOXL2, TAF1, SVEP1, NFE2L3, CHD9, HOXD11, ACVR2A, PRRX1, RAD50, FLT1, ARHGAP29, SLIT1, CDH23, MKI67, H2AC16, HSP90AA1, ANK3, CD74, H2BC5, SETD2, TOP2B, EBF1, FLNC, H3C7, EPHB4, PAG1, OPCML, CPS1, HCLS1, SMC1A, SLCO1B3, CTLA4, AURKB, HSPH1, TENM3, OGDH, ARHGAP35, ASCL4, PLXNB2, CRNKL1, PLCG2, CD33, ASXL1, TAF1L, SIN3A, TLE1, MAX, MEF2B, RPTOR, USH2A, APOBEC3B, DHX9, VHL, FGF6, PIK3CB, MYOD1, RB1, ABCB1, KCNQ2, ZNF750, BRAF, AXIN1, EPHA4, TLL2, FANCC, SEMA3E, TBL1XR1, GRIN2A, SETBP1, IKBKE, CAMTA1, PTCH1, ABCC2, CYP2A13, RUNX2, GATA3, H3C2, RUNX1T1, SOD2, FN1, LRTM3, CNTN5, TET2, POT1, MYO3A, PIK3CA, BCL11B, WWP2, FBXW7, PIK3R2, PDGFRA, IL7R, FAM135B, TP73, MAGI2, SPRR3, RUNX1, MSH2, EP300, SUCLG2, ABCG2, FGFR3, OMD, FGF3, PRKCI, G3BP1, BCAS1, ZNF814, CDC73, SLC22A16, MSN, FCGR1A, CSF1, MYH9, MDM2, ELOC, PIK3CG, KLF4, BMPR1A, GRB7, RFC1, IKZF2, H2BC17, PAX7, NFATC4, PDCD1LG2, FAP, LCP1, MLH1, DCC, POM121L12, HDAC9, FASLG, CTNNA2, E2F3, ABRAXAS1, TOP1, KEAP1, HSPD1, MAP2K2, PRAM1, CDKN1B, FAT4, SMC1B, MYD88, PDE4DIP, UPF3B, CNOT4, FCGR3A, EPHB2, ACVR1B, INHBA, CYLD, RNF43, MTOR, BRCA1, GFRAL, BCL2A1, AXL, LRRK2, CIITA, CREBBP, IRF2, PALB2, NBN, RYR2, AFF1, TSHZ3, P2RY8, KRTAP5-5
